Paper: PMC11655556
Source: Rummagene, which extracts columns of genes from supplementary tables. Genes are given as human symbols even where the study used another organism, and not in the table's order.

Column: 41420_2024_2274_MOESM1_ESM.docx-1-Antibody
Genes (12): SKOR1, PDSS2, ARG1, GAPDH, MMP2, AKT1, CD68, CD163, MMP9, SMAD3, MRC1, MST1
